Paper: PMC11320340 (part 1 of 2)
Source: Rummagene, which extracts columns of genes from supplementary tables. Genes are given as human symbols even where the study used another organism, and not in the table's order.

Column: ACEL-23-e14199-s001.xlsx-Table_S2-Unnamed_1
Genes (1766): AASS, ABCC2, ABCC3, ABCC4, ABHD5, ABRACL, ACACB, ACAD8, ACADM, ACAT1, ACKR3, ACO1, ACOT1, ACP5, ACP6, ACSS2, ACSS3, ACTR2, ADAM8, ADAMTSL2, ADAMTSL3, ADAP2, ADCY3, ADCY7, ADGRA3, ADGRE2, ADGRF5, ADGRL2, ADH1A, ADH1B, ADHFE1, ADIPOR1, ADNP2, ADORA1, ADPRM, ADRB3, AEBP2, AFG3L2, AGO3, AGTR1, AGTRAP, AHNAK, AHNAK2, AHSP, AIF1, AK2, AKIP1, AKR1B1, ALAS2, ALCAM, ALDH1A2, ALDH1A3, ALDH1L1, ALDH3B1, ALDH6A1, ALDH7A1, ALOX5, ALOX5AP, ALPL, AMMECR1, ANAPC10, ANG, ANGPTL1, ANGPTL5, ANK2, ANKAR, ANKRD16, ANKRD50, ANO10, ANO6, ANPEP, ANTXR2, ANXA1, ANXA2R, AOAH, AOX1, AP1G2, AP3M1, AP3S1, APBB2, APH1B, APIP, APOB, APOBEC3C, APOBEC3G, APOL4, APOLD1, AQP9, ARAP1, ARHGAP22, ARHGAP24, ARHGAP25, ARHGAP27, ARHGAP30, ARHGAP31, ARHGAP4, ARHGAP44, ARHGAP5, ARHGAP9, ARHGDIB, ARHGEF16, ARHGEF7, ARIH1, ARL1, ARPC1A, ARPC1B, ARPC2, ARPC5, ARRB2, ARRDC4, ARRDC5, ASGR1, ASGR2, ASPHD2, ASPNAT, ATM, ATOSB, ATP1A1, ATP1B1, ATP2A3, ATP2B4, ATP6V0B, ATP6V0C, ATP6V1G1, ATP7B, ATP8B4, ATXN1, ATXN3, AUH, AVP, AVPI1, AZGP1, BAALC, BAG4, BASP1, BCAT1, BCAT2, BCHE, BCKDHA, BCL11B, BCL2L1, BCL2L13, BCL3, BCL6, BCL6B, BCLAF1, BDP1, BEND6, BEST1, BID, BKGD, BMI1, BMP2K, BMP5, BMPR1A, BNIP3, BNIP3L, BOD1, BRI3, BTBD8, BTK, BTLA, BUD13, BZW2, C14orf132, C14orf93, C17orf58, C1QA, C1QB, C1QC, C1QTNF3, C1R, C1S, C1orf162, C1orf50, C2, C3, C3AR1, C3orf62, C5AR1, C8orf34, CA1, CA11, CA3, CA4, CA5B, CABIN1, CACNA2D3, CACYBP, CALCRL, CALHM2, CALML4, CAMK1, CAMK2D, CAND1, CANT1, CANX, CAP1, CAPNS1, CAPZB, CARD19, CASP1, CASQ2, CASZ1, CBLN1, CCDC144A, CCDC50, CCDC85A, CCDC88B, CCL13, CCL18, CCL2, CCL4L2, CCL5, CCN5, CCNB1IP1, CCNF, CCNL1, CCR1, CCR2, CD14, CD163, CD163L1, CD1D, CD2, CD209, CD27, CD276, CD28, CD300A, CD300C, CD300LG, CD33, CD34, CD37, CD3D, CD4, CD44, CD48, CD53, CD55, CD6, CD68, CD70, CD84, CD86, CD8A, CD9, CD99, CD99L2, CDA, CDC25B, CDC42, CDC42EP3, CDC42EP4, CDH23, CDK10, CDK2AP1, CDKN2B, CDKN2D, CEACAM1, CEBPB, CELF2, CENPK, CENPV, CEP95, CERS6, CFAP61, CFAP97, CFB, CFC1B, CFL1, CFP, CHCHD4, CHEK2, CHKA, CHST15, CHSY1, CIAO2A, CIART, CIDEA, CILP, CIPC, CISD2, CKB, CKLF, CKMT1A, CKS1B, CLC, CLCF1, CLDN15, CLDN23, CLEC12A, CLEC1A, CLEC4A, CLEC4G, CLEC7A, CLIC1, CLIC6, CLIP2, CLN3, CLSTN1, CLU, CMA1, CMKLR1, CMTM2, CMTM3, CNBP, CNPY3, COA1, COA5, COBL, COG2, COL12A1, COL27A1, COL6A6, COL8A2, COLEC12, COPE, COPS3, COQ5, COQ8A, CORO1A, CORO1C, CORO7, COTL1, COX10, COX5B, COX6A1, COX7A2, COX7C, CPA2, CPA3, CPAMD8, CPD, CPE, CPNE4, CPVL, CPXM1, CRABP2, CRHBP, CRIP1, CRIPT, CRLS1, CRNKL1, CRYBG3, CS, CSF1R, CSF3R, CSK, CSNK2A2, CSPG4, CSRNP1, CST3, CST7, CTC1, CTH, CTNNAL1, CTNND1, CTSA, CTSB, CTSD, CTSG, CTSH, CTSK, CTSS, CTSW, CTSZ, CUTC, CWC15, CX3CR1, CXCL16, CXCL8, CXCR1, CXCR2, CXCR3, CYB5A, CYBA, CYBB, CYBC1, CYC1, CYP1B1, CYP20A1, CYP4F3, CYSRT1, CYTH1, CYTH4, CYTIP, DAB2, DACT2, DAPK2, DBNDD2, DBT, DCAF12, DCAF5, DCN, DCPH1, DCXR, DDAH1, DDHD2, DDI2, DDIT3, DDIT4, DDOST, DDT, DDX39A, DDX47, DDX49, DDX50, DECR1, DEDD2, DEF6, DENND3, DENND6B, DERL2, DGAT1, DGKA, DHRS3, DHRS7, DHRS9, DHX32, DIAPH1, DIAPH2, DIO2, DKK1, DLC1, DLG5, DLGAP4, DMRT2, DMTN, DNAAF10, DNAJA3, DNAJB9, DNAJC17, DNAJC27, DNASE1L1, DNASE1L3, DNM1, DOCK2, DOCK7, DOCK8, DOK2, DORIP1, DPEP2, DPF2, DPM2, DPT, DPY19L2, DRAM1, DRG1, DSG2, DTNA, DTWD1, DUSP4, DYNC2I2, DZANK1, E2F2, E2F3, E2F6, EBI3, ECHDC2, ECHDC3, ECI1, ECPAS, EDNRA, EEF1D, EEIG1, EEIG2, EFHD2, EFNA1, EHBP1L1, EIF2A, EIF2B4, EIF2B5, EIF3E, EIF4A2, EIF4EBP2, ELAPOR2, ELF4, ELL2, ELOA, ELP2, ELP5, EMP3, ENOX1, ENPEP, ENPP2, ENTPD1, EOMES, EPB41L4B, EPDR1, EPN1, ERCC5, ERI1, ERP27, ERRFI1, ESR1, ESR2, ETFA, ETV5, ETV6, EVI2A, EVI2B, EVL, EWSR1, EYA4, F10, F13A1, FAABTP, FADS1, FAF1, FAIM, FAM156A, FAM171A1, FAM180A, FAM184A, FAM20A, FAM219B, FANCE, FANCL, FAP, FAT3, FBH1, FBLN1, FBLN5, FBN1, FBXL20, FBXL5, FBXO11, FBXO22, FBXO30, FBXO32, FBXO7, FCER1A, FCER1G, FCGBP, FCGR1A, FCGR2A, FCGR2B, FCGRT, FCN1, FERMT3, FEZ1, FGD3, FGR, FHIP2A, FHL3, FHOD3, FIBIN, FIP1L1, FKBP10, FLAD1, FLNA, FLT3LG, FMO1, FNBP1, FNBP1L, FNDC1, FOLR2, FOSL2, FOXJ2, FOXJ3, FOXO1, FOXS1, FPR1, FPR3, FRAT2, FRZB, FTH1, FUCA1, FXYD5, FYB1, FZD1, FZD2, G0S2, GADD45B, GADD45G, GALC, GALNT12, GALNT16, GALT, GAPT, GAREM1, GARRE1, GART, GAS7, GATB, GATM, GBA1, GBE1, GBP5, GCA, GCDH, GCHFR, GCSH, GDE1, GDF10, GDI1, GFPT2, GFRA2, GINS3, GLA, GLCCI1, GLIPR1, GLYCTK, GMCL1, GMIP, GMPR, GNA14, GNA15, GNAI1, GNAI2, GNG2, GNL2, GNLY, GPBAR1, GPC4, GPC6, GPD1L, GPHN, GPIHBP1, GPN2, GPNMB, GPR137, GPR137B, GPR162, GPR183, GPR34, GPR65, GPR68, GPSM3, GPT2, GPX1, GREB1L, GRHL1, GRK2, GRN, GSDMB, GSDME, GSE1, GSR, GTF2B, GTF2E2, GTF2IRD2, GTF3C3, GTPBP8, GUK1, GZMA, GZMH, GZMK, H2AC25, H2BC12, H4C8, HACD1, HACL2, HADH, HADHA, HAVCR2, HAX1, HBA1, HBA2, HBD, HBG2, HBM, HBQ1, HCAR1, HCAR2, HCFC1R1, HCK, HCST, HDC, HDDC3, HDGF, HDHD5, HEATR1, HECTD3, HEG1, HEMGN, HEMK1, HEXB, HEY1, HHEX, HIBADH, HIC2, HLF, HMGA1, HMGCS1, HMOX1, HOMER2, HOPX, HPGD, HPSE, HSD11B1, HSF1, HSPA6, HTT, HYAL1, HYI, IDH2, IDH3B, IFI16, IFI27L2, IFI30, IFIT1B, IFITM2, IFITM3, IFTAP, IGF1, IGFBP3, IGFBP5, IGLL1, IGSF1, IGSF21, IGSF6, IKBKE, IL10RA, IL10RB, IL17D, IL18RAP, IL1R2, IL1RN, IL2RB, IL4R, IL7, IL7R, IMMP2L, IMPA2, INPP5D, INPP5F, INSIG1, INTS4, IPO11, IPO5, IQGAP1, IQGAP2, IQSEC3, IRAK1, IRAK1BP1, IRAK2, IRAK3, IRF3, IRS1, IRS2, ISLR, ISM1, ISOC1, ITGA1, ITGA3, ITGAL, ITGAM, ITGAX, ITGB2, ITGB3, ITGB5, ITGB7, ITK, ITPR1, IZUMO4, JADE3, JAML, JCHAIN, KANSL2, KATNA1, KATNAL1, KBTBD3, KCNG1, KCNH8, KCNJ8, KCTD9, KDM5B, KDM6A, KHDRBS3, KIAA0513, KIAA0930, KIAA1217, KIF21A, KIT, KLF15, KLHL22, KLHL29, KLHL8, KLRF1, KPNA2, KREMEN1, KRT1, KYNU, L2HGDH, L3MBTL1, LAPTM5, LARGE1, LAT, LAT2, LAX1, LCP1, LDB2, LENG1, LEPR, LGALS12, LGALS9, LGI2, LGMN, LGR4, LGTN, LHFPL2, LIG1, LILRA2, LILRA3, LILRA5, LILRB2, LILRB5, LIN52, LITAF, LIX1L, LMO3, LMTK3, LNX2, LONP2, LONRF1, LOXHD1, LPAR2, LPIN1, LPIN2, LPXN, LRCH4, LRMDA, LRP5, LRPAP1, LRRC25, LRRC3, LRRC32, LRRC41, LRRN2, LRRN4CL, LSS, LST1, LTB, LTBP2, LTBR, LTC4S, LUC7L, LUM, LUZP1, LY96, LYL1, LYN, LYPLA1, LYSMD2, LYVE1, LYZ, MACROD2, MAD2L2, MAFB, MAGI1, MALSU1, MAMDC2, MAP10, MAP2K3, MAP3K1, MAP3K12, MAP3K14, MAP3K5, MAP3K8, MAP4, MAP4K1, MAPK1, MAPK3, MAPK6, MARCHF1, MARCHF3, MARCHF5, MARCKS, MARCO, MASP1, MAST3, MATK, MATN2, MAX, MBD3, MBIP, MBNL3, MBOAT7, MBP, MCEE, MCEMP1, MCM6, MCOLN1, MCOLN2, MCUB, MED25, MEF2C, MEIS2, MERTK, MEST, METTL14, METTL25, MFAP4, MFAP5, MFF, MFNG, MFSD1, MGST2, MICAL1, MICAL2, MICB, MID2, MIF, MIIP, MILR1, MKLN1, MKRN2, MLLT11, MLST8, MLX, MLXIPL, MMP2, MMP23B, MMP25, MMP9, MMUT, MNDA, MOB4, MOCOS, MOXD1, MPDZ, MPEG1, MPHOSPH9, MPP1, MPST, MRM3, MRPL30, MRPL32, MRPL36, MRPL39, MRPL40, MRPL41, MRPL45, MRPL46, MRPL51, MRPS22, MRPS26, MRPS30, MRPS31, MRPS33, MRPS5, MRS2, MS4A14, MS4A2, MS4A4A, MS4A6A, MS4A7, MSC, MSR1, MSTN, MTA3, MTARC2, MTERF3, MTHFD1, MTHFD1L, MTIF3, MTMR11, MTRF1L, MTRFR, MTSS1, MVP, MXD1, MYB, MYBL1, MYD88, MYH10, MYL4, MYNN, MYO1F, MYO1G, MYO7A, MYO9B, NAA25, NAA35, NAAA, NAALAD2, NABP1, NAP1L1, NAT10, NAT14, NBEAL2, NBN, NBR1, NCALD, NCAM2, NCBP1, NCF1, NCF2, NCF4, NCKAP1L, NCOA6, NCOR2, NDFIP2, NDN, NDRG4, NDUFA6, NDUFA8, NDUFAF2, NDUFAF4, NDUFAF5, NDUFB5, NDUFB6, NDUFB8, NDUFS3, NDUFS4, NDUFS5, NEDD4, NEDD4L, NFE2, NFKBIA, NFKBIL1, NHP2, NHS, NIBAN1, NINJ1, NIT2, NKG7, NKIRAS1, NLGN4X, NLRP12, NLRP3, NME8, NMNAT2, NMRK1, NOCT, NOD2, NONO, NOPCHAP1, NOTCH3, NOX4, NPC1L1, NPC2, NPHP3, NPL, NPR3, NPTN, NR2F6, NR3C1, NRGN, NRIP1, NRROS, NSDHL, NSMCE2, NT5C3B, NT5DC3, NT5E, NTAN1, NTAQ1, NTNG1, NUAK2, NUP107, NUP214, ODAD4, OLFML2B, OMD, OPLAH, OR2W3, OR51E1, ORAI1, ORC5, ORMDL3, OSBP, OSBP2, OSBPL1A, OSBPL3, OSBPL7, OSCAR, OSGIN2, OSR2, OTUD7B, OTULINL, OXR1, OXSM, OXT, P2RX4, P2RX6, P2RX7, P2RY10, P2RY13, P3H2, PABPC4L, PADI4, PAFAH1B3, PAM, PAMR1, PANX2, PAPLN, PAQR4, PARVG, PASK, PATL2, PAWR, PAXIP1, PBRM1, PBX1, PCBD1, PCCA, PCCB, PCDH17, PCDH19, PCDH7, PCDHB10, PCDHB3, PCM1, PCNX1, PCSK5, PCYT2, PDCD2, PDCD2L, PDE7A, PDE8B, PDK2, PDLIM1, PDLIM7, PDP2, PDZD4, PDZK1IP1, PECR, PEF1, PEG3, PEMT, PER3, PEX13, PFKFB2, PFKFB3, PFKFB4, PGAP6, PGM3, PHC3, PHF13, PHF3, PHLPP2, PI16, PI3, PIAS4, PID1, PIEZO1, PIEZO2, PIGB, PIGT, PIK3AP1, PIK3CD, PIK3R4, PILRA, PIM1, PIM2, PINX1, PIP4K2A, PIP5K1C, PITPNM1, PJA1, PKD1L1, PKD1L2, PKD2, PKDCC, PKM, PKNOX2, PKP2, PLA2G7, PLAAT4, PLAC9, PLCB2, PLCXD1, PLD3, PLEC, PLEK, PLEKHA2, PLEKHG3, PLEKHO1, PLEKHO2, PLIN3, PLOD1, PLPP3, PLPPR2, PLSCR4, PLTP, PLXDC1, PLXNA1, PLXNB2, PML, PMPCB, PNPLA6, PNRC1, POLR1E, POLR3E, POLR3GL, POLRMT, POM121C, POMC, PON3, POTEF, PPARG, PPARGC1A, PPFIA1, PPIA, PPP1R14A, PPP1R16A, PPP2R2A, PPP2R5A, PPP3CC, PPT1, PRAG1, PRAM1, PRDM8, PRDX6, PREP, PRF1, PRG4, PRKCB, PRKCQ, PROK2, PRPSAP1, PRSS36, PSAT1, PSD3, PSD4, PSMD9, PSTPIP1, PSTPIP2, PTAFR, PTBP2, PTCD2, PTCRA, PTEN, PTGER4, PTGFR, PTGFRN, PTGIS, PTGS1, PTK2B, PTPA, PTPDC1, PTPN3, PTPN4, PTPN6, PTPRC, PTPRCAP, PTPRE, PTPRF, PTPRO, PUDP, PUM2, PUM3, PVRIG, PXDN, PXMP2, PYCARD, PYGM, R3HDM4, RAB31, RAB32, RAB37, RAB3GAP2, RAB3IL1, RAB5C, RAB8A, RABGAP1, RABGGTB, RAC2, RAD21, RAD51C, RADX, RANBP3L, RAP1GAP, RARA, RASAL3, RASD1, RASGRP1, RASSF2, RASSF5, RB1CC1, RBM15, RBM28, RBM38, RBM4, RBM4B, RBMS2, RBP1, RBP4, RBPJ, RBPMS, RBPMS2, RBX1, RCBTB2, RCL1, RCOR3, RCSD1, RDH10, REC8, RENBP, RETREG1, REV1, RFC1, RFFL, RFTN1, RGCC, RGL1, RGPD8, RGS10, RGS17, RGS18, RGS19, RGS2, RGS3, RHBDD2, RHEX, RHOA, RHOBTB3, RHOG, RHOT1, RHOU, RIC8B, RIDA, RIMKLB, RIMOC1, RIMS3, RIOK2, RIOX2, RIPOR2, RIPOR3, RMND1, RNASE1, RNASE2, RNASE6, RNASEL, RNASET2, RNF10, RNF144A, RNF149, RNF182, RNF217, RNLS, RP9, RPF2, RPL27, RPRD2, RPS15A, RPS6KA1, RPS6KA4, RPS6KB1, RPS7, RRAGC, RSL1D1, RSPO3, RTCB, RTN2, RUBCNL, RUNDC3B, RUNX1, RUNX3, RWDD1, RWDD2A, RWDD3, RYR3, S100A1, S100A10, S100A11, S100A12, S100A13, S100A4, S100A8, S100A9, S1PR4, SAA4, SAFB, SAMSN1, SASH3, SBNO2, SC5D, SCAMP5, SCARA3, SCARA5, SCGN, SCHIP1, SCN9A, SCP2, SCRN2, SDC2, SEC22A, SEC23A, SEL1L2, SELL, SEMA4A, SEMA4D, SENP2, SEPTIN4, SERPINB1, SERPINB6, SESN1, SESN3, SFRP2, SFT2D3, SGCE, SGSH, SH2B3, SH2D1A, SH3BGRL, SH3BGRL3, SH3BP1, SH3GLB2, SH3KBP1, SH3RF2, SH3RF3, SHKBP1, SHMT1, SHPRH, SHROOM3, SHTN1, SIGLEC1, SIGLEC10, SIK2, SIM1, SIRT5, SIX4, SKAP1, SKIDA1, SLA, SLAMF6, SLAMF8, SLC11A1, SLC12A9, SLC14A2, SLC15A3, SLC15A4, SLC16A14, SLC16A3, SLC16A7, SLC18B1, SLC19A3, SLC20A1, SLC22A4, SLC25A17, SLC25A25, SLC25A37, SLC25A38, SLC25A39, SLC25A4, SLC27A2, SLC2A3, SLC2A4RG, SLC35B1, SLC35G2, SLC36A1, SLC39A14, SLC39A8, SLC40A1, SLC41A1, SLC43A3, SLC45A3, SLC46A2, SLC48A1, SLC4A1, SLC4A4, SLC4A7, SLC67A1, SLC7A5, SLC7A7, SLC9A4, SLC9A5, SLC9A9, SLCO2B1, SLCO4A1, SLIRP, SLIT3, SLX9, SMAD3, SMAD4, SMAP2, SMARCAD1, SMC3, SMC4, SMIM29, SMIM3, SMOC2, SNAPC2, SNCA, SNCG, SNPH, SNX13, SOCS2, SORBS3, SORL1, SOX17, SP140L, SPA17, SPESP1, SPI1, SPINT2, SPON1, SPON2, SRBD1, SRGN, SRPX, SRPX2, SRSF4, SSBP4, SSNA1, ST13, ST3GAL5, ST3GAL6, STAB1, STARD8, STBD1, STING1, STK17B, STK32B, STK35, STK4, STOML2, STOX1, STRN3, STX11, STX17, STX3, SULF2, SUOX, SUSD1, SUSD3, SVIL, SWSAP1, SYBU, SYK, SYNC, SYTL1, TACC3, TADA3, TAF4, TAGAP, TAGLN2, TAMM41, TAPBP, TARS3, TBC1D10C, TBC1D4, TBCA, TBX15, TBXAS1, TCAIM, TCF15, TCIM, TCIRG1, TEAD2, TEFM, TENT5C, TESC, TFIP11, TGDS, TGFBI, THAP2, THBS2, THBS3, THOC5, THYN1, TIA1, TIGD2, TIGD5, TIGD6, TIMM23B, TIMP1, TIMP2, TIPARP, TJP1, TJP2, TK1, TKT, TLE1, TLE4, TLE5, TLR1, TLR6, TLR7, TLR8, TM6SF1, TMED9, TMEM100, TMEM106C, TMEM119, TMEM120A, TMEM126A, TMEM131L, TMEM141, TMEM150A, TMEM154, TMEM163, TMEM176A, TMEM176B, TMEM185A, TMEM219, TMEM236, TMEM256, TMEM39A, TMEM39B, TMEM50A, TMEM62, TMEM71, TMEM91, TMEM9B, TMLHE, TMSB10, TMTC1, TNF, TNFAIP2, TNFAIP3, TNFAIP6, TNFRSF12A, TNFRSF25, TNFSF12, TNFSF13B, TNIP1, TNN, TNNT3, TNPO1, TOB2, TOMM20, TOMM70, TPBG, TPD52L1, TPK1, TPM3, TPMT, TPP1, TPSAB1, TPSB2, TRAF3IP3, TRAPPC1, TRAPPC14, TRAT1, TRIM39, TRIM44, TRIM47, TRIP11, TRMT1, TRMT13, TSGA10, TSHR, TSKU, TSLIG2, TSPAN12, TSPAN3, TSPAN32, TSPAN5, TST, TTC14, TTC17, TTK, TTLL7, TTYH3, TUBA4A, TUBB2B, TULP3, TWIST1, TXLNG, TXNDC16, TYROBP, UBE2C, UBE3A, UBFD1, UBN2, UBR2, UBR3, UBXN7, UCHL1, UFSP2, UIMC1, UNC93B1, UPF3B, UQCC3, URI1, USP13, USP30, USP6NL, UTP4, VAMP8, VASH1, VASN, VCAN, VCF1, VEGFA, VENTX, VIP, VIRMA, VNN1, VNN2, VOPP1, VPS26B, VPS35, VPS72, VSIG4, VSTM4, VWA5A, WAS, WASL, WDR19, WDR54, WDR70, WIPF1, WWC1, XG, XPNPEP2, YBX1, YBX3, YIF1B, YPEL5, ZAP70, ZBED8, ZBTB41, ZBTB42, ZC3H12C, ZC3H4, ZCCHC24, ZCCHC9, ZDHHC8, ZFAND5, ZFHX3, ZFP2, ZMYM2, ZMYM5, ZMYND15, ZNF135, ZNF136, ZNF17, ZNF185, ZNF189, ZNF217, ZNF254, ZNF256, ZNF275, ZNF280D, ZNF285, ZNF296, ZNF320, ZNF34, ZNF385B, ZNF397, ZNF415, ZNF431, ZNF433, ZNF451, ZNF471, ZNF503, ZNF514, ZNF518B, ZNF567, ZNF573, ZNF586, ZNF594, ZNF606, ZNF614, ZNF615, ZNF626, ZNF627, ZNF671, ZNF672, ZNF697, ZNF770, ZNHIT3, ZSCAN2, ZSCAN26, ZSCAN31, ZW10, ZXDB, ZYX, ZZZ3

Column: ACEL-23-e14199-s001.xlsx-Table_S7-Table_S7_Aging-correlated_gene_expressions_and_methylations_of_adipose_marker_genes
Genes (130): ACSS3, ADAMTSL3, AGTR1, ALDH1A2, AOX1, ARAP1, ARHGAP22, ARHGAP24, ARHGAP27, ARHGEF7, ARPC2, ATP1B1, ATP8B4, ATXN1, BASP1, BCAT1, BCL11B, BCL6, C3, CACNA2D3, CCL5, CD37, CD48, CD6, CHST15, CIDEA, COL27A1, COLEC12, COTL1, CPE, CPVL, CSF1R, CST3, CTSB, CYTH1, DCN, DGKA, DLC1, DOCK8, ECHDC2, EDNRA, EHBP1L1, EPB41L4B, ESR1, EVL, FAM20A, FBN1, FBXL5, FCGRT, GARRE1, GAS7, GFPT2, GFRA2, GPT2, IGFBP5, IL10RA, IL1R2, IL2RB, INPP5D, IRS1, ITGAM, ITGB2, ITK, KIAA1217, KIT, LITAF, MAFB, MAGI1, MAMDC2, MAP3K5, MBP, MEF2C, MEIS2, MLXIPL, MMP2, MSR1, MTHFD1, MXD1, MYO1F, MYO9B, NBEAL2, NCKAP1L, NEDD4, NEDD4L, NMNAT2, NOTCH3, PAM, PBX1, PCDH7, PDLIM1, PID1, PIK3CD, PLCB2, PLTP, PPARG, PPP3CC, PTK2B, PTPRE, PTPRF, PXDN, RAB31, RASAL3, RBPJ, RBPMS, RGS3, RUNX3, RYR3, SDC2, SEMA4D, SH3RF3, SLA, SLC20A1, SLC40A1, SMOC2, SNCA, SORBS3, SORL1, SPON1, SPON2, SRGN, STAB1, STX11, TJP1, TM6SF1, TPD52L1, TSPAN32, TSPAN5, TTYH3, TWIST1, ZFHX3

Column: ACEL-23-e14199-s001.xlsx-Table_S8-Table_S8_Pseudobulk_analysis_of_snRNA-seq_dataset_revealing_aging-associated_genes_in_adipose_tissue
Genes (45): ACADM, ADORA1, ANXA1, AVP, BCKDHA, BCL6B, C14orf93, CA5B, CCL18, CD44, CHCHD4, CPA2, ELF4, GAS7, GNAI1, HLF, ITK, KATNAL1, LPIN2, LRRN2, MAP3K8, NOPCHAP1, OR51E1, P2RY13, PKD2, POMC, PSTPIP2, PTGER4, RGS2, RNF149, RPL27, SIX4, SLC25A39, SLC2A3, STBD1, STK17B, TBXAS1, TIGD6, TSGA10, TSPAN3, ZBTB42, ZMYM2, ZNF415, ZNF431, ZNF697
